Paper: PMC5290314
Gene lists read by software from the paper's tables and supplementary files (Rummagene). Names were converted to human gene symbols, whatever the organism studied; row order is not kept.

Column: ncomms14249-s2.xlsx-TFa_blca-TFa_blca_Inferred_TF_activities_of_patients_for_TCGA_bladder_urothelial_carcinoma_BLCA; ncomms14249-s2.xlsx-perm-P-left-tailed-TFa-blca-perm-P-left-tailed-TFa-blca_Significance_analysis_permutation_test_-_left_tailed_p-values_of_each_TF_for_BLCA; ncomms14249-s2.xlsx-perm-P-right-tailed-TFa-blca-perm-P-right-tailed-TFa-blca_Significance_analysis_permutation_test_-_right_tailed_p-values_of_each_TF_for_BLCA
Caption: Supplementary Data 1Significance analysis (permutation test) - left tailed and right tailed p-values for each transcription factor (TF) and (phospho) protein activities for each cancer type
Genes (116): NFE2L1, STAT1, GTF2A1, SRF, NFATC4, HMGA1, TBP, MEF2D, ELF2, ETS1, FOXQ1, GATA3, TCF3, ELK1, MEF2A, FOXO1, IRF1, RARA, NR3C1, LMO2, ETV4, TEF, DBP, GTF2I, IRF9, TFAP4, AHR, CUX1, RFX1, SMAD4, RUNX1, SMAD3, HSF1, MYC, ACTR1A, ATF3, IRF2, SPI1, ESRRA, PATZ1, RREB1, XBP1, JUN, ATF2, VDR, ELF1, FOXO3, TGIF1, SREBF1, IKZF2, NFYA, STAT5B, POU2F1, MAZ, STAT5A, POSTN, GABPA, STAT6, ATF6, TEAD1, SF1, BPTF, HIF1A, PBX1, USF1, SOX9, FOXC1, CREB1, NR1H3, SP3, CEBPB, ATF4, FOXO4, NFE2L2, TCF12, GATA2, STAT3, TP53, MECOM, MEIS1, MAF, PPARA, E2F1, NFKB1, RUNX2, TFAP2A, NFYB, E4F1, TFCP2, EGR1, KLF12, TCF4, CEBPG, ETS2, YY1, CREBBP, NF1, ATF1, SMAD1, MTF1, CEBPA, FOXA1, RORA, ADD1, MZF1, JUND, ARNT, FOXJ2, TTF1, ZEB1, EP300, SP1, RELA, FOXM1, REST, MAX

Column: ncomms14249-s2.xlsx-TFa_brca-TFa_brca_Inferred_TF_activities_of_patients_for_TCGA_breast_cancer_BRCA; ncomms14249-s2.xlsx-perm-P-left-tailed-TFa-brca-perm-P-left-tailed-TFa-brca_Significance_analysis_permutation_test_-_left_tailed_p-values_of_each_TF_for_BRCA; ncomms14249-s2.xlsx-perm-P-right-tailed-TFa-brca-perm-P-right-tailed-TFa-brca_Significance_analysis_permutation_test_-_right_tailed_p-values_of_each_TF_for_BRCA
Caption: Supplementary Data 1Significance analysis (permutation test) - left tailed and right tailed p-values for each transcription factor (TF) and (phospho) protein activities for each cancer type
Genes (124): ATF2, STAT5B, FOXC1, SMAD3, NFATC4, IKZF2, TFCP2, NR3C1, ELK1, RREB1, IRF9, HSF1, RARA, EBF1, EP300, SOX9, BPTF, EGR2, MYC, JUND, DBP, MZF1, HIF1A, NFE2L1, NFKB1, FOXA1, SMAD1, SRF, TFAP2A, STAT1, USF1, E2F1, JUN, NFYB, MAZ, FOXO4, SMAD4, TEF, LEF1, ETS1, PBX1, MECOM, TCF3, ETS2, TEAD1, AR, SP3, CEBPA, TBP, ATF6, PPARA, STAT3, E4F1, MTF1, GATA3, IRF8, TP53, NFE2L2, GATA2, VDR, ESRRA, STAT6, FOXM1, ATF1, YY1, TFAP4, RORA, IRF1, CEBPG, SREBF1, XBP1, RELA, MEIS1, HMGA1, POU2F1, MEF2D, GABPA, ARNT, MAF, NFYA, CREB1, FOXJ2, REST, CEBPB, SPI1, AHR, FOXO1, ADD1, STAT5A, RUNX2, ACTR1A, LMO2, RFX1, MYB, IRF2, GTF2I, MEF2A, PATZ1, TTF1, SF1, IKZF1, ESR1, ZEB1, EGR3, NF1, SP1, FOXO3, ATF4, EGR1, TGIF1, RUNX1, TCF4, MAX, GTF2A1, CUX1, ELF2, CREBBP, ELF1, KLF12, ATF3, NR1H3, POSTN, TCF12, NKX3-1

Column: ncomms14249-s2.xlsx-TFa_coadread-TFa_coadread_Inferred_TF_activities_of_patients_for_TCGA_colorectal_adenocarcinoma_COADREAD; ncomms14249-s2.xlsx-perm-P-left-tailed-TFa-coadread-perm-P-left-tailed-TFa-coadread_Significance_analysis_permutation_test_-_left_tailed_p-values_of_each_TF_for_COADREAD; ncomms14249-s2.xlsx-perm-P-right-tailed-TFa-coadrea-perm-P-right-tailed-TFa-coadread_Significance_analysis_permutation_test_-_right_tailed_p-values_of_each_TF_for_COADREAD
Caption: Supplementary Data 1Significance analysis (permutation test) - left tailed and right tailed p-values for each transcription factor (TF) and (phospho) protein activities for each cancer type
Genes (116): IRF2, ELK1, USF1, JUN, ACTR1A, STAT1, ETS1, JUND, RARA, ESRRA, VDR, GATA6, CEBPA, TEAD1, LEF1, TCF12, SREBF1, TEF, TTF1, PPARA, XBP1, ATF1, TCF4, ADD1, TBP, FOXJ2, NFYA, PBX1, MEF2D, NR3C1, PATZ1, YY1, FOXA2, FOXM1, ATF6, BPTF, EGR1, SMAD4, FOXA1, HIF1A, PITX2, HMGA1, NFE2L2, RREB1, IRF1, HSF1, MYB, ELF1, GTF2I, RFX1, CEBPG, SOX9, TFCP2, FOXQ1, ATF3, EP300, SP3, CEBPB, ATF4, TP53, MEF2A, ETS2, MAX, HNF4A, GABPA, CREBBP, STAT3, NFATC4, STAT6, CDX2, REST, MAF, FOXO3, NR1H3, FOXO1, STAT5B, IKZF1, SF1, MZF1, IRF9, AHR, POSTN, ATF2, SMAD3, DBP, E2F1, FOXO4, MYC, STAT5A, RELA, MTF1, HNF1A, SRF, SMAD1, NFE2L1, NFYB, TCF3, CUX1, IRF8, E4F1, MECOM, TGIF1, ETV4, TFAP4, CREB1, RUNX1, NF1, HOXA9, MAZ, SPI1, NFKB1, ARNT, ZEB1, ELF2, GTF2A1, SP1

Column: ncomms14249-s2.xlsx-TFa_gbm-TFa_gbm_Inferred_TF_activities_of_patients_for_TCGA_glioblastoma_multiforme_GBM; ncomms14249-s2.xlsx-perm-P-left-tailed-TFa-gbm-perm-P-left-tailed-TFa-gbm_Significance_analysis_permutation_test_-_left_tailed_p-values_of_each_TF_for_GBM; ncomms14249-s2.xlsx-perm-P-right-tailed-TFa-gbm-perm-P-right-tailed-TFa-gbm_Significance_analysis_permutation_test_-_right_tailed_p-values_of_each_TF_for_GBM
Caption: Supplementary Data 1Significance analysis (permutation test) - left tailed and right tailed p-values for each transcription factor (TF) and (phospho) protein activities for each cancer type
Genes (124): FOXJ2, MAF, CEBPB, MECOM, CREB1, ADD1, SOX5, HSF1, IRF8, ZIC1, MYCN, RUNX1, MAX, MAZ, NFKB1, AHR, NR1H3, ELF1, MSX1, PATZ1, LEF1, NKX2-2, ETS2, SMAD1, ATF1, MEF2A, TEF, MTF1, SF1, GTF2A1, HIF1A, ATF6, TP53, RFX1, NF1, PBX1, KLF12, TCF3, SP3, TTF1, JUN, NFE2L1, EGR3, STAT5A, TCF12, ZEB1, ATF4, SMAD3, FOXO1, STAT6, FOXC1, FOXO4, TFCP2, POSTN, NFYA, RARA, FOXM1, SPI1, STAT5B, NR3C1, REST, SMAD4, TFAP4, ETV4, ATF3, MYC, BPTF, RELA, RORA, PPARA, RREB1, USF1, HMGA1, EGR1, ARNT, ACTR1A, ELF2, TEAD1, NFE2L2, FOXF2, EGR2, NFATC4, E4F1, IRF1, ZIC2, EP300, IKZF1, MZF1, LMO2, IKZF2, POU3F2, MEF2D, GABPA, CEBPG, SP1, XBP1, YY1, IRF2, FOXO3, ETS1, ESRRA, CEBPA, CUX1, STAT3, DBP, CREBBP, TGIF1, ELK1, ATF2, SREBF1, SOX9, TCF4, MEIS1, IRF9, TBP, STAT1, E2F1, BACH2, PAX6, SRF, GTF2I, NFYB, EN1, JUND

Column: ncomms14249-s2.xlsx-TFa_hnsc-TFa_hnsc_Inferred_TF_activities_of_patients_for_TCGA_head_and_neck_squamous_carcinoma_HNSC; ncomms14249-s2.xlsx-perm-P-left-tailed-TFa-hnsc-perm-P-left-tailed-TFa-hnsc_Significance_analysis_permutation_test_-_left_tailed_p-values_of_each_TF_for_HNSC; ncomms14249-s2.xlsx-perm-P-right-tailed-TFa-hnsc-perm-P-right-tailed-TFa-hnsc_Significance_analysis_permutation_test_-_right_tailed_p-values_of_each_TF_for_HNSC
Caption: Supplementary Data 1Significance analysis (permutation test) - left tailed and right tailed p-values for each transcription factor (TF) and (phospho) protein activities for each cancer type
Genes (122): RELA, ATF3, MEF2D, RORA, NR1H3, FOXM1, FOXO4, TCF3, JUND, MTF1, RREB1, MECOM, SMAD1, GABPA, GTF2I, TFAP2A, RFX1, XBP1, TFAP4, REST, ELF2, ETS2, DBP, CEBPB, IRF2, CEBPG, EGR2, HSF1, TCF4, FOXC1, E2F1, NFE2L1, POSTN, NFE2L2, SP3, ZEB1, TTF1, LMO2, IKZF1, FOXF2, NFATC4, STAT5B, FOXQ1, SMAD4, SMAD3, ATF1, MAZ, TEF, ELK1, IKZF2, TFCP2, ELF1, TBP, TP53, RUNX1, SP1, TEAD1, POU3F1, MAX, VDR, NR3C1, CUX1, SREBF1, PATZ1, GTF2A1, POU2F1, CEBPA, MZF1, ESRRA, CREB1, PPARA, KLF12, STAT1, EP300, ACTR1A, NF1, NFYA, STAT6, FOXO3, IRF9, SOX9, NFKB1, JUN, NFYB, AHR, IRF1, LEF1, ATF4, HMGA1, PITX2, SF1, FOXJ2, PBX1, CREBBP, FOXN1, STAT3, USF1, EGR1, RUNX2, IRF8, BPTF, MAF, ETS1, YY1, TGIF1, ATF2, MYC, E4F1, SPI1, MEIS1, FOXO1, ATF6, HIF1A, SRF, STAT5A, ADD1, ARNT, EGR3, TCF12, ETV4, RARA, MEF2A

Column: ncomms14249-s2.xlsx-TFa_kirc-TFa_kirc_Inferred_TF_activities_of_patients_for_TCGA_kidney_renal_cell_clear_carcinoma_KIRC; ncomms14249-s2.xlsx-perm-P-left-tailed-TFa-kirc-perm-P-left-tailed-TFa-kirc_Significance_analysis_permutation_test_-_left_tailed_p-values_of_each_TF_for_KIRC; ncomms14249-s2.xlsx-perm-P-right-tailed-TFa-kirc-perm-P-right-tailed-TFa-kirc_Significance_analysis_permutation_test_-_right_tailed_p-values_of_each_TF_for_KIRC
Caption: Supplementary Data 1Significance analysis (permutation test) - left tailed and right tailed p-values for each transcription factor (TF) and (phospho) protein activities for each cancer type
Genes (126): ETS2, ATF3, TCF4, NFYA, ELF2, CUX1, EGR2, SMAD3, SRF, RELA, TCF12, STAT1, HOXA4, CEBPB, E4F1, GTF2A1, HNF4A, ZEB1, RREB1, ESRRA, NF1, ESR1, GTF2I, CEBPG, HMGA1, PBX1, GABPA, MAZ, DBP, MTF1, STAT6, STAT5A, RUNX1, MZF1, JUN, MAX, REST, FOXC1, TP53, HOXA9, MEF2A, XBP1, FOXQ1, PAX2, FOXO3, TEAD1, SPI1, CREBBP, ADD1, NFKB1, STAT3, IKZF2, FOXJ2, TFAP4, NR3C1, STAT5B, SMAD1, TCF3, NFE2L2, FOXO4, GATA2, CREB1, SMAD4, AHR, IRF1, MEIS1, EBF1, PATZ1, SP3, IRF8, NFE2L1, JUND, TTF1, HSF1, SREBF1, ELK1, LMO2, EGR3, BPTF, EGR1, RARA, ATF6, FOXO1, RFX1, PPARA, YY1, NR1H3, ACTR1A, TAL1, ATF2, TFCP2, IKZF1, IRF9, VDR, IRF2, MEF2D, MYC, EP300, PAX8, MECOM, TEF, NFYB, USF1, TBP, SOX9, TGIF1, ETS1, MAF, LEF1, ARNT, POU2F1, SF1, RORA, NR1H4, RUNX2, SP1, KLF12, NFATC4, FOXM1, CEBPA, HNF1A, ATF1, HIF1A, ELF1, POSTN, ATF4

Column: ncomms14249-s2.xlsx-TFa_luad-TFa_luad_Inferred_TF_activities_of_patients_for_TCGA_lung_adenocarcinoma_LUAD; ncomms14249-s2.xlsx-perm-P-left-tailed-TFa-luad-perm-P-left-tailed-TFa-luad_Significance_analysis_permutation_test_-_left_tailed_p-values_of_each_TF_for_LUAD; ncomms14249-s2.xlsx-perm-P-right-tailed-TFa-luad-perm-P-right-tailed-TFa-luad_Significance_analysis_permutation_test_-_right_tailed_p-values_of_each_TF_for_LUAD
Caption: Supplementary Data 1Significance analysis (permutation test) - left tailed and right tailed p-values for each transcription factor (TF) and (phospho) protein activities for each cancer type
Genes (120): GTF2I, TTF1, MEIS1, ELF1, SRF, REST, TEF, ADD1, RELA, RFX1, EGR1, E2F1, ESRRA, MAF, FOXA1, GTF2A1, MECOM, ATF6, SREBF1, ZEB1, IRF1, IRF2, ATF4, ATF2, XBP1, NFYA, IKZF1, MEF2D, BPTF, ATF1, GATA6, ETS2, FOXA2, SOX9, ACTR1A, FOXM1, MYC, STAT3, FOXQ1, PBX1, NF1, HSF1, TP53, NR1H3, FOXJ2, VDR, MAX, TCF12, ATF3, NFATC4, JUN, STAT1, FOXF2, SF1, TFAP4, FOXO3, NFE2L2, LMO2, TCF3, SMAD3, TFCP2, IRF9, GABPA, ETV4, CUX1, RUNX1, EGR2, SPI1, SMAD4, MEF2A, RARA, POSTN, SP1, E4F1, HIF1A, DBP, TGIF1, YY1, MZF1, ELK1, GATA2, CREB1, STAT5B, ARNT, HMGA1, MAZ, STAT5A, NFKB1, RREB1, NR3C1, NFYB, IRF8, LEF1, EP300, IKZF2, CEBPA, STAT6, RORA, PATZ1, SP3, NFE2L1, TBP, AHR, TEAD1, JUND, FOXO1, CEBPG, ELF2, CREBBP, FOXO4, SMAD1, PPARA, TCF4, CEBPB, USF1, KLF12, FOXC1, RUNX2, ETS1, MTF1

Column: ncomms14249-s2.xlsx-TFa_lusc-TFa_lusc_Inferred_TF_activities_of_patients_for_TCGA_lung_squamous_cell_carcinoma_LUSC; ncomms14249-s2.xlsx-perm-P-left-tailed-TFa-lusc-perm-P-left-tailed-TFa-lusc_Significance_analysis_permutation_test_-_left_tailed_p-values_of_each_TF_for_LUSC; ncomms14249-s2.xlsx-perm-P-right-tailed-TFa-lusc-perm-P-right-tailed-TFa-lusc_Significance_analysis_permutation_test_-_right_tailed_p-values_of_each_TF_for_LUSC
Caption: Supplementary Data 1Significance analysis (permutation test) - left tailed and right tailed p-values for each transcription factor (TF) and (phospho) protein activities for each cancer type
Genes (123): RELA, MZF1, RFX1, FOXF2, STAT3, ELF1, FOXQ1, NFYB, NFE2L1, ETS2, SP1, RORA, STAT5B, TEAD1, MYB, TFAP2A, SP3, ESRRA, CREB1, TTF1, LMO2, CREBBP, ATF4, ATF6, CUX1, AHR, MAX, EP300, FOXO1, NFE2L2, EGR1, EGR2, TEF, MYC, REST, ATF2, FOXM1, GABPA, MAZ, SPI1, IRF2, E4F1, CEBPB, NFKB1, ADD1, FOXO3, E2F1, NFYA, MTF1, FOXO4, HIF1A, IRF9, SMAD4, TCF12, POSTN, RUNX1, PATZ1, TCF4, ZEB1, SF1, NR3C1, ETV4, HSF1, SRF, HMGA1, ATF1, EGR3, TFAP4, ELF2, ETS1, TGIF1, PBX1, USF1, YY1, ACTR1A, SMAD1, TCF3, RREB1, KLF12, STAT5A, FOXC1, TFCP2, GATA2, BPTF, DBP, TBP, GATA6, ELK1, SREBF1, GTF2A1, SMAD3, RUNX2, IKZF2, CEBPA, NFATC4, FOXA1, IRF8, JUN, IRF1, STAT1, IKZF1, LEF1, MEF2D, MECOM, VDR, FOXJ2, MEIS1, NF1, JUND, CEBPG, STAT6, SOX9, BACH2, MEF2A, TP53, ATF3, RARA, GTF2I, MAF, ARNT, NR1H3, PPARA, XBP1

Column: ncomms14249-s2.xlsx-TFa_ov-TFa_ov_Inferred_TF_activities_of_patients_for_TCGA_ovarian_carcinoma_OV; ncomms14249-s2.xlsx-perm-P-left-tailed-TFa-ov-perm-P-left-tailed-TFa-ov_Significance_analysis_permutation_test_-_left_tailed_p-values_of_each_TF_for_OV; ncomms14249-s2.xlsx-perm-P-right-tailed-TFa-ov-perm-P-right-tailed-TFa-ov_Significance_analysis_permutation_test_-_right_tailed_p-values_of_each_TF_for_OV
Caption: Supplementary Data 1Significance analysis (permutation test) - left tailed and right tailed p-values for each transcription factor (TF) and (phospho) protein activities for each cancer type
Genes (124): FOXM1, STAT3, FOXO3, MAX, ZEB1, YY1, SPI1, ATF6, FOXJ2, NFE2L2, PATZ1, NFATC4, ATF3, MYCN, TEF, IRF2, SMAD4, CEBPG, SREBF1, TFAP2A, JUND, XBP1, ELF2, GABPA, PBX1, MECOM, AR, ATF1, FOXC1, ATF2, TCF4, NR1H3, SP1, GATA6, PAX8, TCF12, NFYA, TFCP2, IRF8, MZF1, ELF1, CREB1, CEBPB, IKZF1, CEBPA, GTF2I, RUNX1, MAF, SP3, NR3C1, SMAD1, TGIF1, RELA, USF1, MTF1, TP53, EP300, POSTN, FOXQ1, MEF2D, RREB1, ETV4, ESRRA, TEAD1, ETS2, HMGA1, CREBBP, LMO2, SOX9, JUN, MEF2A, KLF12, MYB, NF1, FOXO4, ARNT, MYC, NFATC2, NFE2L1, MAZ, PPARA, CUX1, STAT1, POU2F1, FOXO1, STAT5A, SRF, STAT6, IKZF2, HSF1, IRF9, TCF3, RFX1, IRF1, DBP, EGR2, ATF4, TFAP4, MEIS1, LEF1, ACTR1A, ELK1, VDR, E2F1, E4F1, NFKB1, GTF2A1, RORA, RUNX2, TBP, NFYB, BPTF, ESR1, SF1, AHR, ETS1, STAT5B, HIF1A, ADD1, SMAD3, REST, RARA, EGR1, TTF1

Column: ncomms14249-s2.xlsx-TFa_prad-TFa_prad_Inferred_TF_activities_of_patients_for_TCGA_prostate_cancer_PRAD; ncomms14249-s2.xlsx-perm-P-left-tailed-TFa-prad-perm-P-left-tailed-TFa-prad_Significance_analysis_permutation_test_-_left_tailed_p-values_of_each_TF_for_PRAD; ncomms14249-s2.xlsx-perm-P-right-tailed-TFa-prad-perm-P-right-tailed-TFa-prad_Significance_analysis_permutation_test_-_right_tailed_p-values_of_each_TF_for_PRAD
Caption: Supplementary Data 1Significance analysis (permutation test) - left tailed and right tailed p-values for each transcription factor (TF) and (phospho) protein activities for each cancer type
Genes (122): SF1, PATZ1, SP3, HOXA9, MTF1, NFKB1, IKZF2, TFAP4, MEF2A, NFYA, NF1, SMAD4, TCF3, NFATC4, NR1H3, RELA, NKX3-1, TEF, ELF1, EGR3, FOXC1, SMAD3, GTF2A1, ACTR1A, IRF1, CEBPA, MAZ, MAX, SRF, HSF1, RREB1, AR, YY1, ZEB1, ELF2, CEBPB, ATF3, TP53, EGR1, IRF8, RUNX2, ESRRA, LMO2, FOXO3, HMGA1, FOXJ2, GATA6, JUND, MAF, PPARA, FOXA1, IKZF1, NFYB, SOX9, SREBF1, STAT3, POSTN, ATF6, NR3C1, MEIS1, MYB, ETS2, USF1, NFE2L1, XBP1, ETS1, TGIF1, RARA, ATF4, SPI1, CREB1, GTF2I, TBP, BPTF, STAT6, CUX1, ATF1, GATA2, RUNX1, MEF2D, FOXO4, MECOM, RFX1, KLF12, ELK1, EGR2, ADD1, STAT1, TEAD1, EBF1, CEBPG, IRF2, SP1, TCF12, E4F1, STAT5B, RORA, CREBBP, DBP, NFE2L2, TCF4, GABPA, REST, IRF9, TTF1, ARNT, PBX1, STAT5A, ATF2, HIF1A, EP300, FOXO1, SMAD1, MZF1, LEF1, TFAP2A, ESR1, MYC, TFCP2, JUN, AHR, GATA3

Column: ncomms14249-s2.xlsx-TFa_ucec-TFa_ucec_Inferred_TF_activities_of_patients_for_TCGA_uterine_corpus_endometrial_carcinoma_UCEC; ncomms14249-s2.xlsx-perm-P-left-tailed-TFa-ucec-perm-P-left-tailed-TFa-ucec_Significance_analysis_permutation_test_-_left_tailed_p-values_of_each_TF_for_UCEC; ncomms14249-s2.xlsx-perm-P-right-tailed-TFa-ucec-perm-P-right-tailed-TFa-ucec_Significance_analysis_permutation_test_-_right_tailed_p-values_of_each_TF_for_UCEC
Caption: Supplementary Data 1Significance analysis (permutation test) - left tailed and right tailed p-values for each transcription factor (TF) and (phospho) protein activities for each cancer type
Genes (120): MAF, SOX9, FOXO1, CEBPB, PBX1, JUN, ADD1, SP3, CEBPG, FOXO3, TEAD1, HNF1A, KLF12, IRF1, MAZ, EP300, TTF1, RARA, VDR, AHR, SP1, FOXO4, TFCP2, ETV4, RFX1, IRF9, ELF2, E2F1, DBP, SMAD4, TBP, FOXM1, IKZF1, MYCN, RORA, MTF1, TCF4, SPI1, FOXC1, ELF1, STAT5B, LEF1, LMO2, ATF4, NF1, NFYA, STAT6, PPARA, STAT5A, RUNX1, CUX1, HSF1, FOXJ2, SMAD1, MECOM, XBP1, SREBF1, MYB, TP53, E4F1, RELA, POSTN, IKZF2, TGIF1, ZEB1, CREBBP, MAX, MYC, TFAP4, HMGA1, JUND, FOXQ1, SF1, FOXA2, CREB1, TEF, NFATC4, ELK1, ATF6, REST, SMAD3, CEBPA, ESRRA, STAT3, ESR1, NFKB1, MZF1, YY1, PATZ1, GTF2I, RREB1, ATF1, MEF2D, USF1, TCF3, TFAP2A, HIF1A, ACTR1A, TCF12, ARNT, SRF, GABPA, MEIS1, MSX1, IRF2, ATF3, NR1H3, NFYB, NR3C1, BPTF, GATA2, PAX8, MEF2A, ATF2, EGR1, ETS2, NFE2L1, STAT1, ETS1, NFE2L2

Column: ncomms14249-s2.xlsx-TFa_ucs-TFa_ucs_Inferred_TF_activity_of_patients_for_TCGA_uterine_carcinosarcoma_UCS; ncomms14249-s2.xlsx-perm-P-left-tailed-TFa-ucs-perm-P-left-tailed-TFa-ucs_Significance_analysis_permutation_test_-_left_tailed_p-values_of_each_TF_for_UCS; ncomms14249-s2.xlsx-perm-P-right-tailed-TFa-ucs-perm-P-right-tailed-TFa-ucs_Significance_analysis_permutation_test_-_right_tailed_p-values_of_each_TF_for_UCS
Caption: Supplementary Data 1Significance analysis (permutation test) - left tailed and right tailed p-values for each transcription factor (TF) and (phospho) protein activities for each cancer type
Genes (117): IRF2, MAF, TEF, TGIF1, FOXJ2, PAX8, NF1, ETV4, TFAP4, CREB1, FOXC1, TFAP2A, HSF1, SRF, NFKB1, MEIS1, JUND, HMGA1, RUNX2, CUX1, FOXO4, IRF9, ADD1, AHR, NR1H3, RUNX1, ELF2, ZEB1, MAX, TBP, LMO2, SMAD3, CEBPG, USF1, MEF2A, FOXO3, MTF1, TP53, TTF1, ESRRA, XBP1, EP300, BPTF, GABPA, ETS2, NFYB, ATF2, EBF1, ZIC1, ELK1, NFATC4, GATA2, ATF6, HOXA4, RREB1, E2F1, CREBBP, SREBF1, TCF12, SP3, RELA, SMAD1, SPI1, YY1, PBX1, PATZ1, MEF2D, ELF1, STAT6, LEF1, MECOM, NFE2L2, RARA, TCF4, SP1, NR3C1, SF1, FOXO1, BACH2, RFX1, IRF1, ATF3, TFCP2, E4F1, NFYA, STAT3, CEBPB, TEAD1, ETS1, EGR1, CEBPA, SOX9, FOXM1, DBP, MAZ, HIF1A, HOXA9, POSTN, ATF1, STAT5B, RORA, MYCN, ACTR1A, STAT1, KLF12, GTF2I, ARNT, MZF1, ATF4, MYC, NFE2L1, JUN, SMAD4, STAT5A, TCF3, MSX1, PPARA
